Paper: PMC9063137
Source: Rummagene, which extracts columns of genes from supplementary tables. Genes are given as human symbols even where the study used another organism, and not in the table's order.

Column: 12885_2022_9619_MOESM1_ESM.xlsx-Summary-Unnamed_1
Genes (6): SMAD4 MLH1 TP53 GNAS KRAS CDKN2A

Column: 12885_2022_9619_MOESM1_ESM.xlsx-18-02-Genes
Genes (9): FLT3 KRAS ARID1A ATRX STK11 ARID2 TGFBR2 DAXX RNF43

Column: 12885_2022_9619_MOESM1_ESM.xlsx-18-06-Gene_ID
Genes (7): RNF43 ARID2 DAXX ATRX TGFBR2 MEN1 ARID1A

Column: 12885_2022_9619_MOESM1_ESM.xlsx-18-06-Genes
Genes (15): STK11 KRAS FLT3 DAXX SMAD4 RNF43 TP53 KIT MEN1 TGFBR2 ARID2 ARID1A KDR ATRX MLH1

Column: 12885_2022_9619_MOESM1_ESM.xlsx-18-14-Gene_ID; 12885_2022_9619_MOESM1_ESM.xlsx-18-21-Gene_ID
Genes (6): RNF43 TGFBR2 ARID1A ARID2 MEN1 ATRX

Column: 12885_2022_9619_MOESM1_ESM.xlsx-18-14-Genes
Genes (12): KRAS ARID1A TP53 TGFBR2 FLT3 ATRX MEN1 ARID2 RNF43 ALK KDR PIK3CA

Column: 12885_2022_9619_MOESM1_ESM.xlsx-18-21-Genes
Genes (11): KRAS SMAD4 ARID1A MEN1 ATRX SMO ARID2 FLT3 RNF43 TP53 TGFBR2

Column: 12885_2022_9619_MOESM1_ESM.xlsx-18-25-Genes
Genes (15): RNF43 MEN1 ERBB4 KDR FLT3 ATRX PIK3CA ARID2 TP53 ALK TGFBR2 NPM1 STK11 CDKN2A GNAS

Column: 12885_2022_9619_MOESM1_ESM.xlsx-19-07-Genes
Genes (13): RNF43 SMAD4 FLT3 PTEN TP53 KRAS ALK STK11 MEN1 ARID2 TGFBR2 KDR ATRX

Column: 12885_2022_9619_MOESM1_ESM.xlsx-19-14-Genes
Genes (12): RNF43 KRAS ARID2 TP53 TGFBR2 MEN1 ERBB4 KDR FLT3 ATRX DAXX BAP1

Column: 12885_2022_9619_MOESM1_ESM.xlsx-19-22-Genes
Genes (11): TGFBR2 ERBB4 KRAS ARID2 ALK ATRX FLT3 DAXX RNF43 KDR TP53
